Paper: PMC3492322
Gene lists read by software from the paper's tables and supplementary files (Rummagene). Names were converted to human gene symbols, whatever the organism studied; row order is not kept.

Column: pone.0049144.s003.xls-Sheet1-Unnamed_1
Caption: We identified 181 genes over-expressed in CTCs compared to normal prostate tissue (**Table S3**)  CTC gene list. Manual thresholding was used to identify genes for which the FPKM was at least 100-fold higher in at least 2 of the CTCs compared to normal prostate tissue and that contained at least 10 mapped reads in at least one sample. Gene names are listed alphabetically. CTCs for patients 1,2,3 and 4 are listed across the top of the table.(XLS)  Click here for additional data file
Genes (124): ACSM4, ADAM2, ADCY8, AGBL4, AICDA, AKR1D1, ALB, ANKRD34B, AR, ASPM, B3GNT4, BAGE, BAGE3, BIRC5, C12orf56, CCNA2, CCNB1, CCNB2, CDC20, CDCA3, CDCA8, CDK1, CDKN3, CENPE, CENPF, CENPI, CENPK, CFAP45, CGB2, CHAC2, CIMIP2A, CKS2, CLEC3A, COX7B2, CSAG1, CT45A1, CT45A5, CT45A6, CTAG1B, CTAG2, CYP2J2, DDC, DEFB126, DLGAP5, DSC1, ERCC6L, FABP5, FADS6, FAM177B, GALNT8, GNG13, GOLGA6L1, GOLGA6L6, GRIN2A, GTSE1, H4C3, H4C5, HBA1, HBA2, HBB, HBG1, HBG2, HJURP, HMMR, HOXB7, HOXB8, HOXB9, HTR1D, KCNA6, KIF14, KIF2C, LDHC, MAGEA1, MAGEA12, MAGEA3, MAGEA6, MAGEC1, MAGEC2, MELK, MND1, NANOGNB, NCAPH, NEK2, NUF2, OR4K2, OR8A1, ORC1, PBK, PCLAF, PGA3, PGA4, PGA5, PIMREG, PLK1, PTTG1, RFX6, RPS10-NUDT3, SGO1, SHCBP1, SHISA2, SKA3, SLC13A1, SLC26A3, SLC45A2, SLURP1, SPINK1, STMN4, SYNGR3, TEX101, TK1, TLCD3B, TM4SF5, TNNI3, TNNT1, TOP2A, TPX2, TROAP, TTK, UBE2C, UBE2T, UGT1A10, UGT2B4, UNC13A, VTN
